Paper: PMC9706581
Source: Rummagene, which extracts columns of genes from supplementary tables. Genes are given as human symbols even where the study used another organism, and not in the table's order.

Column: thnov12p7745s2.xlsx-Table_S3-Unnamed_0
Caption: Supplementary tables  Click here for additional data file
Genes (462): AARSD1, ABHD4, ACBD4, ACOX1, ACP6, ACVR2B, ADAMTS7, ADCY1, ADIRF, ADPRH, AGA, AIFM3, AIM2, AMOT, ANKEF1, ANKRD65, ANXA1, ANXA5, AP1M2, ARHGAP27, ARL5B, ARL8B, ARVCF, ASCL2, ASPHD1, ASPNAT, ATL3, BAMBI, BATF, BCL2L11, BCOR, BMPR1B, BNIPL, BST2, BTG2, C3orf52, C6orf141, C6orf89, CA4, CAB39L, CACNA1C, CACNA1D, CADM1, CAMK2D, CAMSAP3, CAPN2, CATSPERG, CBFA2T3, CCDC88A, CCK, CCL27, CCR7, CD109, CD2AP, CD34, CDK6, CDKN1A, CDKN1C, CDR2, CEBPA, CERS4, CFAP74, CFAP96, CFHR3, CGN, CHN2, CLASP2, CLDN4, CLEC2B, CLN5, CNGA1, CNOT10, COMT, CRBN, CREBRF, CREG1, CRTAC1, CRYBG2, CWF19L1, CXADR, CYP4B1, DAPK1, DBF4B, DDR1, DENND2D, DERA, DHRS11, DHRS2, DKK4, DLX3, DNAH11, DPYD, DTX4, DYNC2I2, DYRK2, EDARADD, EFNA1, EGR4, ELF3, ELF5, EMID1, ENTPD3, ENTPD7, EPN3, ERBB3, ERP27, ESAM, ESRP2, ETV3, EVPL, FADS6, FBLN1, FGFBP3, FGFR3, FLT1, FLT4, FMNL2, FOXA1, FOXC1, FOXH1, FRK, FRZB, FUT1, FXYD3, FZD2, GAREM1, GARRE1, GASK1A, GATA2, GATA3, GOLT1A, GPD1L, GPR15LG, GPR160, GPRC5C, GRAMD2B, GRB14, GRB7, GRHL2, GRHL3, GUCA2A, GUCY1A2, GYG2, HAGH, HAS3, HAVCR1, HCAR1, HES1, HEY1, HIC2, HID1, HMGCS2, HNF1B, HOMEZ, HOXB7, HOXC13, IFFO2, IFI16, IFT20, IGDCC3, IGFL1, IKZF2, INHA, IRAK2, IRF2BPL, IRF6, IRX3, ITM2C, KANK1, KAT2B, KATNIP, KCNS3, KDF1, KISS1, KITLG, KL, KRT33B, KRT7, KRT8, KRTAP5-10, KRTAP5-8, KSR2, L1CAM, LARGE1, LARGE2, LGI4, LIMCH1, LIPC, LLGL1, LLGL2, LMBR1L, LNX2, LOX, LRFN2, LRMDA, LSR, MACROD2, MAOB, MAP3K8, MAP7, MAPK12, MBTD1, MCIDAS, ME1, MEIS3, MEST, METTL8, MFAP3L, MGAT4A, MINDY1, MMEL1, MMP15, MNX1, MOCS1, MPST, MSX2, MT2A, MTARC1, MX2, MYCL, MYCN, MYCT1, MYEOV, MYLIP, N4BP3, NAALADL2, NCKIPSD, NECTIN4, NEDD4L, NEIL2, NEIL3, NEK6, NES, NFKBID, NIPAL1, NIPAL4, NKD2, NLK, NLRP7, NMU, NR1H4, NUDT7, OCLN, OLA1, ORMDL3, OSBPL6, OSBPL7, OTUD7B, OVGP1, OXSR1, P4HTM, PACSIN1, PAQR8, PATZ1, PBRM1, PBXIP1, PCDH17, PDE9A, PDGFC, PELI1, PGCKA1, PGM1, PHF19, PHLDB3, PHOSPHO2, PI4KB, PIK3C2B, PIM1, PKIB, PLA2G2F, PLCD1, PLEKHA7, PLEKHG1, PLEKHG6, PLEKHM1, PLPP1, PLSCR4, PLVAP, PM20D1, PNPLA4, PNRC2, POF1B, POLR3G, POPDC3, PPARGC1B, PPFIBP2, PTP4A3, PTPRB, PTPRR, PTPRZ1, RAB11FIP4, RAB40C, RAB6B, RAP1GAP, RARA, RASEF, RASL11B, RBBP8NL, RGS7BP, RHBG, RNF125, RNF128, RNF19A, RNF223, RPH3AL, RTL10, RTN4R, S100P, SATB1, SBK1, SCARA3, SCNN1B, SCNN1G, SCUBE2, SDK1, SEMA3F, SEMA6A, SEMA7A, SERINC5, SGCA, SH3BGRL2, SH3BP1, SH3YL1, SIRAL2, SIX2, SKAP1, SKIL, SLC16A14, SLC19A2, SLC26A11, SLC29A3, SLC30A2, SLC38A1, SLC39A8, SLC44A3, SLC67A2, SLC7A4, SLC9A2, SLC9B2, SLCO2B1, SMAD6, SMIM22, SMIM5, SNX10, SNX31, SOWAHA, SOWAHB, SPAG1, SPAG9, SPARCL1, SPHK1, SPINK1, SPINT2, SPIRE2, SPMIP6, SRD5A1, SRF, SSH3, ST3GAL5, STAT1, STPG1, STX2, SUMF1, SUOX, SVIL, SYT16, TACSTD2, TADA1, TAF15, TBC1D30, TBX2, TBX3, TC2N, TDRD5, TEKT5, TFPI, TFPI2, THAP10, THRB, TIAM1, TIMP3, TLE2, TLE3, TM4SF1, TMC6, TMEM178B, TMEM238L, TMEM45A, TMEM74B, TMEM97, TMEM98, TMPRSS2, TMT1A, TNFAIP2, TNFRSF21, TNNC1, TOB1, TOX3, TPCN1, TPPP, TRAF4, TRAK1, TRAM2, TRIT1, TRPV3, TSPAN15, TSPAN18, TUBB6, TUFT1, UCHL1, UNC13D, UPK1A, UPK1B, UPK2, USP3, USP30, VAV3, VEGFA, VGLL1, VHL, VIPR1, VSIG2, WDR48, WDR6, WFS1, WWC1, ZBTB8B, ZDHHC20, ZFHX3, ZFP14, ZFP36, ZIM2, ZNF138, ZNF165, ZNF195, ZNF35, ZNF350, ZNF398, ZNF420, ZNF43, ZNF436, ZNF445, ZNF468, ZNF503, ZNF552, ZNF573, ZNF600, ZNF611, ZNF613, ZNF614, ZNF641, ZNF66, ZNF665, ZNF709, ZNF763, ZNF765, ZNF766, ZNF786, ZNF823, ZNF841, ZNF852, ZNF879

Column: thnov12p7745s2.xlsx-Table_S4-Unnamed_0
Caption: Supplementary tables  Click here for additional data file
Genes (242): ABCD1, ACP2, ADAR, ANKRD22, APOBEC3A, APOBEC3G, APOL1, APOL2, APOL3, APOL6, ARHGAP25, ARHGEF10L, ATF5, ATG3, ATOX1, ATP6V1B2, B2M, BATF3, BAZ1A, BLVRA, BST2, C1QC, C2, CALHM6, CASP1, CASP4, CBR1, CCL2, CCL8, CCR1, CD274, CD38, CD40, CD47, CD48, CD68, CD80, CD86, CHMP5, CISD2, CLIC4, CMKLR1, CMPK2, CNP, COXFA4L3, CTSC, CTSL, CXCL10, CXCL11, CXCL9, DDX60, DDX60L, DRAM1, DRAP1, DSE, DTX3L, DYNLT1, EIF2AK2, ENY2, EPSTI1, ERP44, FBXO6, FCER1G, FCGR1A, FCGR3A, FPR3, GBP1, GBP2, GBP3, GBP4, GBP5, GCH1, GIMAP4, GIMAP5, GIMAP7, GLIPR2, GLRX, GMPR, GNG5, GRINA, HAPLN3, HERC5, HES4, HESX1, HLA-A, HLA-B, HLA-C, HLA-E, ICAM2, IDO1, IFI16, IFI27, IFI35, IFI44, IFI44L, IFI6, IFIH1, IFIT1, IFIT2, IFIT3, IFIT5, IFITM1, IFITM3, IL15RA, IL1RN, IL32, IL4I1, IRF7, ISG15, ISG20, JAK2, KIAA0040, KYNU, LAG3, LAP3, LGALS3BP, LGALS9, LILRB1, LILRB2, LILRB4, LIMK2, LY6E, LYN, LYSMD2, MAFB, MARCKS, MCOLN2, MOB1A, MT2A, MX1, MX2, MYL12A, N4BP1, NADK, NAGK, NAPA, NBN, NCF1, NECAP2, NECTIN2, NINJ1, NMI, NT5C3A, NUB1, OAS1, OAS2, OAS3, OASL, OPTN, P2RY6, PARP10, PARP12, PARP14, PARP9, PCNX1, PIK3AP1, PLAAT4, PLEK, PLEKHO1, PLSCR1, PML, PPM1K, PRDX1, PSMA4, PSMA5, PSMB8, PSMB9, PSME2, PSTPIP2, RAB10, RAB8A, RABGAP1L, RAPGEF2, RBCK1, RGL1, RIGI, RNF114, RNF19B, RNF213, RRBP1, RSAD2, RTCB, SAMD9, SAMD9L, SAT1, SCARB2, SCIMP, SCO2, SECTM1, SERPING1, SFT2D2, SHFL, SIGLEC1, SLAMF7, SLAMF8, SLC31A2, SLC8A1, SLFN5, SMCO4, SNX10, SNX6, SOCS1, SP100, SP110, SP140, SP140L, SPATS2L, SPPL2A, SPTLC2, SQOR, SSB, STAT1, STAT2, STOM, SUB1, SYNGR2, TAP1, TCN2, TENT5A, TFEC, TMEM123, TMEM140, TMSB10, TNFSF10, TNFSF13B, TRAFD1, TREX1, TRIM22, TYMP, TYROBP, UBD, UBE2L6, UBE2Z, UNC93B1, USP18, VAMP5, WARS1, WSB1, XAF1, XRN1, ZC3HAV1, ZNFX1
